Paper: PMC12588575
Source: Rummagene, which extracts columns of genes from supplementary tables. Genes are given as human symbols even where the study used another organism, and not in the table's order.

Column: fgene-16-1663959.nxml-TABLE_1-Gene
Genes (5): FGD5 NTRK3 FLNC RBM20 TTN
